Paper: PMC9289282
Gene lists read by software from the paper's tables and supplementary files (Rummagene). Names were converted to human gene symbols, whatever the organism studied; row order is not kept.

Column: Table_2.docx-0-BEX1
Caption: BEX family expression groups (20 top DEGs for each BEX family member) (shown in **Supplementary Table 2**)  Click here for additional data file
Genes (20): ACTL6B, ATCAY, ATP6V1G2, CELF3, CHGB, CHRNB2, FBLL1, FXYD6, GDAP1L1, JPH4, MAP2, MAPK8IP2, NSG2, RIPPLY2, RUNDC3A, SCAMP5, SERP2, SMIM18, SYP, TLCD3B

Column: Table_2.docx-0-BEX2
Caption: BEX family expression groups (20 top DEGs for each BEX family member) (shown in **Supplementary Table 2**)  Click here for additional data file
Genes (20): BEX1, BEX4, CAMKV, CHGA, CHRM1, CPLX2, HPCAL4, MAPK8IP2, NAP1L2, RAB3C, RUNDC3A, SCN3B, SLC8A2, SNAP25, SYN1, SYP, SYT4, TAGLN3, TCEAL5, TMEM151B

Column: Table_2.docx-0-BEX3
Caption: BEX family expression groups (20 top DEGs for each BEX family member) (shown in **Supplementary Table 2**)  Click here for additional data file
Genes (20): BEX1, BEX4, CHCHD6, CUEDC2, EIPR1, GDI1, GLRX5, GPKOW, IDH3G, KLHDC3, LRRC20, MRFAP1, OTUD5, PJA1, PPP1R7, PQBP1, RNF187, TCEAL3, TCEAL4, USP11

Column: Table_2.docx-0-BEX4
Caption: BEX family expression groups (20 top DEGs for each BEX family member) (shown in **Supplementary Table 2**)  Click here for additional data file
Genes (20): ARPP21, ATP6V1G2, BEX1, CPEB3, DNAJC12, FAIM2, GABBR1, JPH4, KCNB1, KCNJ9, NALCN, NAP1L2, NAP1L3, NAP1L5, OMG, RTN1, RUNDC3A, SH3GL2, SNAP91, TCEAL2

Column: Table_2.docx-0-BEX5
Caption: BEX family expression groups (20 top DEGs for each BEX family member) (shown in **Supplementary Table 2**)  Click here for additional data file
Genes (19): CACNG3, DOC2A, GABRA1, GABRB2, GNG3, GPR22, HPCA, MAL2, MAP7D2, PHF24, PRSS3, SLC12A5, SLC6A7, SSTR3, SULT4A1, SV2B, TCEAL6, TMEM130, VSNL1

Column: fonc-12-911942.nxml--Characteristics
Caption: the expression levels of BEX family genes and TCEAL family genes in GBM ( **Table 2**)  There was a significant correlation between the expression levels of BEX family genes and TCEAL family genes in GBM (Pearson’s analysis)TCEAL5TCEAL6TCEAL2TCEAL4TCEAL3TCEAL1
Genes (5): BEX1, BEX2, BEX3, BEX4, BEX5

Column: fonc-12-911942.nxml--TCEAL_family
Genes (6): TCEAL1, TCEAL2, TCEAL3, TCEAL4, TCEAL5, TCEAL6

Column: Table_3.docx-0-Characteristics
Caption: TCEAL9 (HR: 1.913; p < 0.001) had an independent prognostic value for GBM ( **Supplementary Table 3**)  Click here for additional data file
Genes (9): TCEAL1, TCEAL2, TCEAL3, TCEAL4, TCEAL5, TCEAL6, TCEAL7, TCEAL8, TCEAL9
